Gene lists read by software from the paper's tables and supplementary files (Rummagene). Names were converted to human gene symbols, whatever the organism studied; row order is not kept.

Genes (10): DCN, GATA4, GATA6, KLF17, KLF4, KRT8, NANOS3, NEUROD1, SALL4, TFCP2L1
Column: Table2.DOCX-0-Gene_name
Caption: Click here for additional data file

Paper: PMC8716767
